Paper: PMC10334551
Source: Rummagene, which extracts columns of genes from supplementary tables. Genes are given as human symbols even where the study used another organism, and not in the table's order.

Column: 12864_2023_Article_9479.pdf-3-Unnamed_3
Genes (12): BMP5, CNTROB, PAK1, MYLK, HPGDS, CYP19A1, BMPR1B, CTNNA3, RASA2, FYRD1, CTNNB1, PER1

Column: 12864_2023_9479_MOESM1_ESM.xlsx-Supp_Data_6-Unnamed_4
Caption: High-depth whole-genome resequencing of the 5**2**  Additional file 1
Genes (860): POFUT2, GNRH2, PGAP4, HACE1, PODXL, RACGAP1, SMG6, DAO, TGFBRAP1, KLHL20, TM6SF1, ADCK2, AQP6, MAB21L1, PIGN, CKMT2, SH3RF1, AKAP8, HSPA12B, FGF9, TIPRL, ATL3, BTBD1, ZCCHC4, PKP4, POU4F3, WNT7B, BCAR3, STK33, CARMIL3, TBC1D2B, PTMA, PRSS37, TBC1D20, SYBU, PRPF6, RRAS, BUB1B, NUDT12, P2RY14, FSHR, ANGPT1, CREB5, NUP107, CERT1, CUX1, TOP3A, SNX29, SRPK2, WIZ, PLAG1, VSX1, GOLGA5, LARP7, APC2, PXDN, SCN5A, PAX7, CSMD3, DCLK2, SCAF1, CHGA, SMC6, WASF2, ALDH18A1, FBLN7, CIMIP2B, EVL, KRT72, MUC6, POM121L2, MRPS9, IL7R, PIF1, ATP6V1B1, HOXD3, COLEC12, PCGF2, NUMA1, OXSR1, ZNF329, CPNE6, NKD1, TMEM169, CIMAP1A, SIN3A, TSPAN5, NAXD, NTN4, FSTL5, ATRN, PRPF40A, TRMT11, SH2B2, ZNF423, MIEF2, SMCR8, LAPTM5, FREM1, HOXA2, DYSF, PRRT3, TPM2, ATP6V1C2, RASAL2, HIGD1A, XPA, VPS13B, NPEPPS, THOC7, MAP3K2, P2RX7, TSHR, RUSC2, KIF20A, BLK, DDX51, PHKB, KLHL40, OSBPL1A, TSPAN4, TBC1D21, OTUD6B, MEF2D, ENTPD1, PUS7, MTMR6, WDR70, RBM17, ATOSB, YAE1, ARRDC1, CRTC2, CADPS2, BMP5, CREB3, ESD, SNTA1, CDPF1, CA9, SLC38A1, NUP58, SPSB4, ERCC3, CISD3, CDK5RAP1, ANAPC7, POLQ, MRPS33, GALNT7, ARVCF, NFATC3, FANCD2, UBE2D4, RAB11FIP4, PDE7B, TRHDE, MROH2B, DYM, MYO15A, RNF182, RPS27, EED, ONECUT2, TSGA13, PLK5, CD69, RYK, DYNLL1, HOXD13, RGS22, CENPB, CHD6, TCTN3, PLEKHO2, PRKDC, RTN3, DELE1, PSMB3, KDM3B, GGPS1, C6, BMP2, DBNL, ZBTB37, BAHD1, RNF38, HCN1, HSPA9, RHOD, PPARA, CSMD1, ATP2A2, THOC1, MTMR10, ARHGAP10, PCDH10, ZBTB46, PEAK1, RAB37, SKAP2, SNX27, ZC3H6, TAX1BP1, LHX8, ANKRD10, GNAQ, RIC8A, EIF4G1, CAPSL, RAB11FIP5, RBM27, MIDN, PARG, TDRD7, HOXA9, DENND2A, TBCE, NID1, KCNN3, RCE1, BCL2L12, CCDC59, UBOX5, TEX12, CREB3L2, MRPS26, RNF121, HOXA4, VASH2, EXOC6B, ATP11A, BNC1, AP2A2, PAK6, MCM10, HHIP, TMTC4, GLIPR2, RCSD1, HSPBAP1, TCERG1, WDR49, THAP2, ADCY7, TMT1B, RPL13A, HMGB2, DNTT, CDC23, EFEMP1, SLC6A20, TSTD2, PRORP, NOL10, ZNF391, BNIP3, BTBD7, SIT1, ITPK1, KIFBP, SCFD2, FER1L5, FLT1, PLCB2, LRRC1, CFAP100, ESYT3, NGDN, NECAB3, NOC4L, SEPTIN7, ZCCHC9, STK11, DNTTIP2, TLE4, GSPT1, CNEP1R1, HOXA5, INPP1, NRXN3, JAGN1, CTNNA1, TMEM181, KRT1, PTPRA, RINT1, USH1C, TRPM1, EPDR1, LAMB1, NUP210L, PLEKHA1, MAML3, ADAMTS17, SLC38A12, DUSP22, PSMD2, TMEM8B, SENP2, TDRD5, HEATR3, IGF2BP2, EP400, ABLIM3, RAB20, PER1, SNAPC3, ESCO1, EFTUD2, GTSE1, NRDE2, CBARP, TTC22, XKR9, CAMK2N2, ANGPTL1, RAP1GDS1, ALKBH5, PPP1R3D, RNF14, ZNF142, NUP133, FAM221B, NPBWR2, CALB2, DNAJB5, SEMA3D, KIF18B, MLLT6, KNSTRN, CBFA2T2, MBNL2, GAMT, CMPK2, VSNL1, CHCHD7, SRXN1, FIP1L1, TULP4, DGCR8, OVOL2, RAD51B, BCL11A, EXOC2, GRM1, ERMP1, GSX1, OGDHL, RASSF4, MSH6, SPART, ZNF418, PDE6D, MFSD6, PRMT7, POLR1A, ST6GALNAC3, PLPPR1, NT5DC4, TBC1D15, SCGB1C1, TMPRSS11F, RBM14, ZNF189, MICU1, NDUFAF6, ABCB10, LMAN2L, BIN1, DNAAF19, STK36, NCKAP5, ZBTB47, MSMP, RAB39A, MATN1, TIA1, FBXW7, NHERF1, ZNF671, CIRBP, CREG1, MAGI2, SLC35F2, TFPI, SOX11, ZGRF1, AHNAK, ADRA1D, NCBP1, CHID1, PIP4K2B, OPALIN, FAN1, DDIT4L, ARHGAP26, SPIDR, BRD8, ARHGEF39, JTB, ERCC6L2, EFNA2, PCDH12, SAMD10, ZNF512B, TARBP1, AKAP8L, ADGRG7, EXOC3, EEA1, ABHD16B, DMRT2, LLGL1, DNAJC5, MREG, PHF24, DIAPH3, GPR151, RFX4, EMC2, GALNTL6, TXNRD2, CCDC107, GEN1, PCSK4, SND1, SCRT2, SLC13A1, RBM4, NEDD4L, NPR2, FAM53C, ECE2, NAT9, SMOX, LGALS12, POU2F1, LITAF, SAV1, SLC25A21, SMYD1, FAM131A, HIBCH, SERPINI2, HAND2, DENND4B, HAO1, STXBP5L, BPIFB1, CTNNA3, PECR, KPNB1, TENT4B, MTTP, KRT74, NELFA, ARHGEF28, MYCBP2, ADAMTSL5, BTBD16, ADAMTSL1, GPR161, CD276, SYT12, POLN, ABCC8, JAZF1, CPB2, SLN, NCOA1, FECH, PGGHG, REEP6, DLD, MCM4, GBA2, MSRB3, ADAMTS7, LAPTM4A, TRIP11, CLTA, FAF1, OTULINL, SDC1, CRELD1, ZNF184, CSNK2A1, HPGDS, INAFM2, CREB3L4, TSPAN8, ABHD3, TTLL4, RCN3, BRD10, RPS15, WWC1, CACNA2D3, PCBD1, SLC26A7, ARAP2, RXFP2, POLR2E, TRIB3, CLYBL, SRSF9, C1QTNF5, HOXD12, RELCH, RPUSD3, KCNB1, PHACTR3, SNN, PCED1A, STOML2, RNF24, MTREX, TMEM72, SNTN, LNX2, SPAG16, PNPLA8, ZNF135, RNF213, FLVCR1, C1QL1, UBE2V2, NOAZFP, ATL1, GFAP, USP2, ZNF133, TPH2, BLOC1S1, NCF4, CBL, EFCAB13, ACTA1, PAIP1, SLC49A4, MSI1, PIGO, E2F1, EPC2, TEX261, OPRL1, TMEM64, KRT2, FOXG1, SOX18, UCKL1, POLK, SMUG1, ZFC3H1, CCDC81, STAT4, CD300LF, SAP30, REEP2, TMEM145, NDUFS7, DDX50, MTMR12, HHATL, METTL25, FBLN5, SLC7A6, BCL2L14, COMMD4, CPA6, SLC9A3, MLANA, SIRT3, GPR171, IVD, TXNDC11, USP3, BRAF, ETF1, IFT81, PRP4K, IQGAP3, SLC26A11, ZCCHC7, MPHOSPH10, PIP4P2, LNX1, HNRNPA2B1, KMT2C, RBM24, ITGA7, RSL1D1, FAM171B, GATC, MGMT, TPD52L2, ARHGAP45, NKTR, ZSWIM6, NRL, RALA, KANSL3, FANCD2OS, SYN3, FAM217B, CKAP2L, NME5, HSD17B3, TMEM108, MEGF8, MRPL50, LRRTM3, IL33, TRIQK, CCIN, ATP5F1D, CSF2RB, PAK1, NLRP6, TCF15, RNF144A, PLPP1, IRF2BP2, ERC2, PSMC1, STAB2, BMPR1B, POLR3B, HTR5A, SLC52A3, UPP2, HOXD10, HOXD8, CD72, RBFOX1, NDC80, ZC3H7A, TCP11L2, GAD1, RBM4B, ACSS1, GPX4, CCDC171, RNLS, PLEKHA5, SCAF11, IRF3, TCEA2, ITFG1, AQP2, BET1L, DMXL2, VAPA, IL17RE, TRIAP1, RFX3, CHST14, PRRG2, RASGEF1B, ZC3H8, APMAP, GFRA4, BRD7, CYP19A1, PRMT1, NRF1, ESRP2, SFXN5, MPST, LZTFL1, PTGDR, NAGK, BLNK, MCEE, LARS1, KDM2A, FAM20C, SLC4A10, PFKFB3, RIN3, JAKMIP3, XRCC5, PGM5, ARHGEF7, GTF2H5, ANGEL2, AKR1D1, TEX29, PCK2, TNFRSF17, AHRR, COQ5, THNSL2, CCDC13, DRC11, MCUR1, ATP8B4, NEIL1, CCDC148, SVOP, ANKRD53, ANK2, CD300E, SLC39A11, MFRP, PUM2, KIF16B, NNT, NCF1, MAN2C1, RGS19, HIGD1B, TRMT10A, ANAPC4, SLC7A6OS, PLA2G15, OPTN, TC2N, PGAM2, CST7, NMUR1, SBNO2, BRK1, HHIPL1, PSMD13, HOXD9, GNE, LACTB2, PLAAT5, IRAK2, IL17RC, FAIM2, LTBP1, IL18BP, SHB, DAZAP1, PC, CDH26, LGR5, IMPACT, SYCP2, SLC22A14, SNRPD1, ITPR2, DEGS2, GPR137B, CAMK4, SPAG6, ADAM33, TESK1, PET117, HOXA3, PXMP4, TMEM45A, ETV3L, PCDH1, RNF26, RNF25, FABP1, ZDHHC13, PRKD1, RASGRF2, VPS16, GPR45, FAABTP, MELK, SPEF1, KSR2, TMOD1, ALG3, SLC20A1, ZMYND19, UNC13B, ARPC4, CENPL, ELMOD1, ANO4, SSH1, PRR12, RECK, VAX2, CIP2A, COPG2, ANKRD63, CD44, SH3TC2, ANXA10, PAX5, LKAAEAR1, CALCA, LRCH1, ERICH2, SPTLC1, SLC44A5, LRTM1, ASPNAT, ZC3H13, UNC79, NRG2, CCAR1, SH3GLB1, CNTN4, NDUFB2, ARHGEF11, CHST15, RGP1, KDM4C, HRH4, TANGO2, NOSIP, PAXIP1, LRFN4, VOPP1, ARID4B, DISP2, SPEF2, HAUS6, AGBL4, FLII, GJC1, HINT2, N4BP1, RBCK1, RANBP6, MYH15, EVX2, NF1, KMT2E, VHL, TTC38, ADRA1B, CENPC, RPS11, LGMN, MAP3K7CL, SPAG8, DPP6, CHDH, VWA5B2, AMN, CDC42BPB, CUL5, IRF4, TMTC1, CEP70, FBXO11, MCAM, VAV3, RAB13, TBKBP1, HOXA1, EGFL7, NPHS2, ZNF19, MTNR1A, TLN1, SIGLEC1, GTF2I, KRT5
